Paper: PMC6085707
Gene lists read by software from the paper's tables and supplementary files (Rummagene). Names were converted to human gene symbols, whatever the organism studied; row order is not kept.

Column: 13058_2018_Article_1010.nxml--Unnamed_0
Caption: is an inhibitory immune checkpoint pathway that is upregulated within the tumor microenvironment [51, 5**2**]  Overview of all immune cell analyses between high (HMD) and low (LMD) density breast samplesMarkerCD68CD11cCD56CD20CD4CD8PD1IL-6IL-4IFNγ
Genes (6): CD4, CD68, CD8A, IL4, IL6, NCAM1
